Paper: PMC10760076
Gene lists read by software from the paper's tables and supplementary files (Rummagene). Names were converted to human gene symbols, whatever the organism studied; row order is not kept.

Column: nihpp-2023.12.14.571745v1.nxml--Specificity
Caption: and innate lymphoid cells (ILCs) phenotypes (list of markers depicted in Figure 1B and **Table 2**)  Reagents used for OMIP-XXCD45RACD40CD3CD56CD2CD141Nkp46CD303CD86CD45CD161IgMCD1cCD28CD19CD11cCD45ROCD197CD69FcER1CD103CD194CD25CD14CD8CD4CD272CD27CD11bIgGTCRgdCD127TIGITIgDCD57CD20CD24CD183CD123CD278CD16CD279HLA-DRVa24-JA18Va7.2KLRG1CD39Live/DeadCD163CD38
Genes (31): B3GAT1 BTLA CCR4 CCR7 CD14 CD163 CD19 CD2 CD24 CD27 CD28 CD38 CD4 CD40 CD69 CD86 CD8A CLEC4C CXCR3 ENTPD1 ICOS IL3RA IL7R ITGAE KLRB1 KLRG1 NCAM1 PDCD1 PTPRC THBD TIGIT
